Source: Rummagene, which extracts columns of genes from supplementary tables. Genes are given as human symbols even where the study used another organism, and not in the table's order.

Genes (5): GLS, GLS2, GLUD1, SLC1A5, SLC7A5
Column: v1.xml-Table_1-Model

Paper: PMC13653159
